Paper: PMC10408729
Gene lists read by software from the paper's tables and supplementary files (Rummagene). Names were converted to human gene symbols, whatever the organism studied; row order is not kept.

Column: v319.xml-Table_1-Compound_1_Target_Gene
Genes (16): AURKA, CDK1, HDAC1, HSP90AB1, IGF1R, IKBKB, ITK, MAPK8, MCL1, MET, PIK3CA, PIM3, PLK1, SRC, TLR7, TUBB

Column: v319.xml-Table_1-Compound_2_Target_Gene
Genes (20): AKT1, BIRC5, CDK1, EGFR, ERBB2, HDAC1, HSP90AB1, IGF1R, ITK, LIMK1, MAPK8, MET, MTOR, PIK3CA, PLK1, STAT3, TNFRSF1A, TOP2A, TUBB, VDR

Column: v319.xml-Table_2-Unnamed_3
Genes (5): EGFR, HDAC1, ITK, PLK1, TOP2A
